Paper: PMC8048967
Gene lists read by software from the paper's tables and supplementary files (Rummagene). Names were converted to human gene symbols, whatever the organism studied; row order is not kept.

Column: CYTO-100-225.nxml--Unnamed_5
Caption: 5 color tubes designed to run on the Beckman Coulter FC500 (Hedley et al., 20**1**)  The ClearLLab 10C Panels consist of four reagent panels (B Cell Tube, T Cell Tube, M1 Cell Tube, and M2 Cell Tube), each consisting of 10 color/10 antibody conjugates utilizing DURA technology dry formatAPCCD200CD5CD64CD33
Genes (5): CD200 CD5 CD33 APC FCGR1A
